Paper: PMC11760920
Gene lists read by software from the paper's tables and supplementary files (Rummagene). Names were converted to human gene symbols, whatever the organism studied; row order is not kept.

Column: pnas.2405981122.sd03.xlsx-SFARI_genes_E13_Adnp_cKO_DEGs-Gene_stable_ID; pnas.2405981122.sd03.xlsx-SFARI_genes_E16_Chd4_cKO_DEGs-Gene_stable_ID
Genes (1080): ATP1A3, SLC4A10, LRFN2, ZC3H4, CADPS2, AGAP2, CCNG1, TCEAL1, PLAUR, ASPM, UNC5D, BICRA, HNRNPR, CACNB1, FAT1, EPC2, RGS7, ENPP1, UBE3A, ADA, CAMK4, NLGN3, OTX1, VAMP2, SERPINE1, USP7, SCN9A, KDM1B, PON1, KCNK7, GRIK4, ADORA3, PRKN, ANK3, SATB2, HNRNPF, SPRY2, ADORA2A, ILF2, TBC1D31, LEO1, DLG1, CSMD3, SPP2, GABRA4, BCAS1, CDC42BPB, HLA-DRB1, CC2D1A, PRKD1, ARHGEF2, KMT2E, MYLK, TRAF7, MRTFB, CACNA2D1, SLC38A10, SORCS3, PEBP4, PLCD4, CYLC2, GALNT10, TRRAP, SMARCC2, YWHAE, TSPAN17, CEP41, SLC45A1, EEF1A2, CPSF7, FGF14, ZMYM2, GRIK2, SPEN, MCPH1, DLGAP1, DIP2C, AMT, HNRNPUL2, KCNC1, DLG2, DIXDC1, HCFC1, PLXNB1, ATP10A, ASH1L, RAC1, ZBTB21, WWP1, SND1, CASK, SYT1, PRR14L, ROBO2, CDON, SF3B1, GFAP, ITGA8, RIMS3, KDM4C, KIZ, C12orf57, CMIP, SH3RF3, CNTN6, CHKB, CTNNB1, TCF4, CNTNAP2, LEP, ICA1, HIVEP3, CHAMP1, PHF8, LMTK3, KRR1, SLC9A9, PRKDC, SGSM3, DNAH3, DVL3, ZMIZ1, KLF16, SPTBN1, CYFIP1, PCDH10, SOD1, ZBTB18, KAT6B, AFF2, TBL1XR1, HYDIN, CNTN3, GRK4, NR3C2, ZNF462, WNK3, GRIK3, KCND3, NR1D1, UNC79, DMPK, MYO16, IGF1, STXBP5, KANK1, TBCEL, TNPO3, KCNQ3, ARID1B, ARNT2, BCL11A, RNF38, DIP2A, TECTA, BICDL1, CASKIN1, SLC25A12, DLX2, HECTD4, IQSEC2, PPM1D, ADCY3, RFX3, TRPM1, WDR5, ITGB3, CNOT1, FXN, SCP2, NRXN1, GNB2, CDK16, CAMK2A, TUBGCP5, TSPOAP1, PCDHA7, MAP4K1, FABP4, SAMD11, MAPK3, OTUD7A, LIN7B, KDM2A, SLC25A27, G3BP2, NAA15, TRIM33, EGR3, USH2A, KIF14, DHX30, SNTG2, SLC1A1, KCNJ10, PRKCB, USP9Y, MAOB, STXBP1, MTHFR, TRPC5, NPAS2, NIPA1, FGFR1, PPP5C, CAT, AHDC1, PHF2, MAST3, DCC, DISC1, ASXL3, PHRF1, ARHGEF10, PNPLA7, MAPT, PER1, BTRC, LRRC1, SAE1, SLITRK2, ZSWIM6, AZGP1, BRWD3, DLL1, ZWILCH, ZBTB16, BCORL1, MTOR, SSRP1, LZTS2, GAS2, VSIG4, PHIP, PDE1C, DLGAP3, MDGA2, USP30, UNC13A, KDM3A, ATP2B1, AHI1, UPF3B, EIF4E, KAT2B, ADRB2, SLC25A39, PTPRC, TNRC6C, TAF1C, GLRA2, SOX6, KAT6A, KDM5B, ZMYND8, KNG1, PAX5, DMD, STX1A, LRBA, KLF7, DNAH17, SIN3B, POMGNT1, MSX2, ABAT, FOXP1, MECP2, MEIS2, GABRG3, LHX2, PRKAR1B, CHD1, NXPH1, MCM4, MACF1, DLX3, ARID2, PSMD12, GABRB2, NBEA, TBX1, PRR12, TAF4, SPARCL1, GALNT2, BRD4, AVPR1B, CDK8, GRM7, SHANK1, RAB11FIP5, WWOX, TERF2, SNAP25, ITPR1, RBM27, CHRNB3, OFD1, CEP135, NUP155, RORA, WAC, PAK1, FAN1, XPO1, MYCBP2, AKAP9, HEPACAM, TET3, BTAF1, PACS1, GATM, CDK13, EBF3, ABCE1, EPHB2, LMX1B, BACE1, RAI1, MEMO1, CA6, KIRREL3, KATNAL1, MUC4, ZMYND11, SLCO1B3, DRD3, SRSF1, MSANTD2, DYRK1A, MKX, SLC22A15, ASB14, CNTNAP4, CCIN, KCNJ15, EXOC6B, CDK5RAP2, CAPRIN1, FMR1, TANC2, MYO1E, TDO2, CHMP1A, DYNC1H1, HOMER1, USP15, GPC4, AGTR2, DNER, PIK3CG, RIMS2, SIN3A, NLGN1, NINL, MEF2C, SCAF1, PCDHAC1, TCF7L2, HDLBP, VEZF1, UBN2, XPC, CNKSR2, ANKS1B, MAGEL2, PXDN, GPR85, ADSL, OCRL, RAPGEF4, MINK1, CTNND2, TSC2, ANP32A, FABP5, HDAC4, CX3CR1, CYP27A1, HDAC8, ZBTB20, DLGAP2, PHF7, CNTN4, PTPRB, LRRC4C, DST, CSNK2B, GRIA1, TCF20, SLC7A7, CHD2, BBS4, KDM6B, PC, SRRM2, GPD2, METTL26, STYK1, CDK19, DMWD, SCN8A, GDA, CBX1, ERG, FBXO40, ARHGAP32, NR2F1, CEP290, SYAP1, SLC6A3, GRIA3, AGMO, ZC3H11A, BRAF, IL1RAPL1, SMARCA4, PTGS2, KRT26, CACNA1A, GLO1, DNMT3A, CTCF, KCNB1, PRKD2, USP45, SCN1A, ATP1A1, ALDH1L1, POT1, PCDHA11, RFX4, MYH9, ESR2, TRAPPC9, ALDH5A1, GRIP1, VDR, SCGN, CADM2, KMT5B, ARHGAP11B, SYNCRIP, SLC35B1, PPP1R1B, RIT2, LZTR1, NUDCD2, SMAD4, PER2, MAP4K4, CACNA1F, HNRNPK, PCDHA3, TSHZ3, FRMPD4, SH3RF1, PSMD6, CAPN12, WDFY4, HMGN1, UPF2, ALDH1A3, NEXMIF, MYO9B, GRID2IP, CPT2, GRID2, SHOX, CAMTA2, EHMT1, CSDE1, CHST2, MYH10, EPHA1, STK39, THBS1, KANSL1, DIPK2A, SLC1A2, AR, LRRC4, PPP3CA, RALA, JMJD1C, NDUFA5, CHRM3, PDCD1, MSL3, EP300, RALGAPB, AGO1, NTNG1, KDM5A, RPS6KA2, MTSS2, SENP1, ADGRL1, DMXL2, IQGAP3, SLC7A3, SYN1, PHF14, NFIA, SCN2A, PRKCA, UBE3C, GLIS1, RAD21L1, NUAK1, CLCN4, PCDHA5, AVPR1A, ANKRD17, SEMA5A, ATP6V0A2, ACTN4, TFB2M, KIF5C, PPP2R5D, PDK2, NUP133, NRP2, NAA10, PHB1, PAX6, TBL1X, SOX5, NAV3, CPEB4, FHIT, SLC22A9, GIGYF1, CNOT3, TPO, TSHZ1, SMURF1, ETFB, GTF2I, WASF1, RAB39B, PCCA, IKZF1, SLC9A6, VASH1, SASH1, SUPT16H, PAPOLG, KCTD13, LRFN5, SHANK2, NTRK1, MBOAT7, TNS2, ABCA13, PEX7, SLC12A5, SLC24A2, MED13, DENR, MBD1, RERE, CUL7, DPP4, MYOCD, SLC23A1, BRCA2, TSPAN4, PAH, NRXN3, MEGF10, BRSK2, PLXNA4, CDH10, NEO1, GABRB3, SETD1B, MAPK8IP1, APH1A, SON, GRIA2, OXTR, AHNAK, PRICKLE1, GRIK5, RHEB, UNC80, TERB2, RIMS1, MYT1L, CD38, EN2, SLC6A1, DLG4, MBD6, EXOC6, GRIN2B, IL1RAPL2, CHD7, CUX2, GALNT14, CNR1, CACNA1C, PATJ, MBD3, NFE2L3, RASSF5, AGO2, EIF3G, SLC27A4, RUNX1T1, DDX23, FOXP2, RBBP5, CSNK1E, IRF2BPL, NOVA2, ADCY5, KMT2C, SOS2, PCDHA4, ADNP, TEK, NACC1, CIC, CPZ, CSNK1G1, MFRP, UBR1, PITX1, TBC1D23, CACNA1B, NIPBL, PHLPP1, ZNF18, GABBR2, NSD1, SETBP1, FBN1, RNF25, SYCE1, PCCB, MBD4, ZMYM3, C15orf62, ST8SIA2, ZNF827, CDH22, WNT1, SGSH, KIAA0232, RLIM, HACE1, ZNF548, TET2, AUTS2, LRP2, LAS1L, KDM3B, CLN8, EXOC3, RANBP17, PCDHA1, DPYSL3, GABRA3, P4HA2, ARHGEF9, PCDHAC2, PHF21A, PHF12, ZNF292, HIVEP2, PDZD8, DYDC2, UIMC1, TRPM6, GPC5, HS3ST5, INTS1, MYO5C, SRSF11, SCAF4, MAP1B, SMC3, RHOXF1, TAOK2, DOCK8, CELF4, NRCAM, PHF3, PTPN4, ANK2, CDH2, ACTB, CAMK2B, CCNK, TLE3, SETDB1, AGO3, LAMB1, CDH13, CTR9, RAB43, CHM, GBE1, VIL1, TAOK1, PRODH, MBD5, HSD11B1, HNRNPU, PCDHA2, KDM6A, SEZ6L2, NKX2-2, CIMAP1D, PLN, INTS6, THRA, CDKL5, SLC7A5, POGZ, SCFD2, REEP3, SYNGAP1, NF1, CORO1A, PPP1R9B, PSD3, TSPAN7, XRCC6, TFE3, RAD21, RAB2A, EFR3A, SNX14, TBR1, MACROD2, TOP2B, KATNAL2, FBRSL1, SKI, NCKAP5, ANXA1, ITSN1, KCNMA1, MAP1A, YY1, UBAP2L, WDFY3, PRPF8, PARD3B, PCDH9, SYP, SLITRK5, NCKAP1, SPAST, GPX1, CREBBP, PCDHA13, SIK1, ERMN, RELN, BCKDK, ELOVL2, SNX5, NR4A2, CACNA1D, GRB10, DEPDC5, SLC29A4, YEATS2, GNAS, MLANA, SRPRA, CHD3, KDM5C, GSTM1, CACNA2D3, KHDRBS2, FBXO33, MET, HRAS, SETD2, MNT, SYNJ1, VWA7, LEMD3, NEGR1, NPFFR2, POMT1, DRD1, ACTL6B, NTNG2, NAALADL2, KMT2A, PREX1, TBCK, GRM5, GPHN, SMARCA2, ABL2, FOXG1, KLHL20, APBB1, UBR5, DAGLA, HUWE1, AGAP1, TRIP12, MCM6, CLASP1, C4B, TTI2, EXOC5, SATB1, CELF6, CACNA1E, ACE, SDC2, CUL3, TRIM32, CSMD1, TNRC6B, DUSP15, DHCR7, CDH11, PTCHD1, NFIB, DPP3, STAG1, ACHE, ST7, CNTN5, TSLIG3C, EMSY, CUX1, TRAPPC6B, TSC1, RSRC1, MSL2, SYN2, QRICH1, RBFOX1, ZFYVE26, CDH8, FEZF2, GGNBP2, KCNQ2, NAV2, RORB, CECR2, GPR37, PRICKLE2, ZNF804A, AMPD1, PLXNA3, SLC6A8, DAPP1, PAFAH1B2, BIRC6, RPS6KA3, EPPK1, PAK2, BAZ2B, GNAI1, KDM4B, AGO4, PTK7, NIPA2, PPP2R1B, GABRG2, HERC1, BAIAP2L1, NCOA1, INPP1, MYO5A, CCDC91, IL1R2, TRIM23, PACS2, PJA1, ARHGAP5, FGF13, PCM1, RFX7, SCN4A, PLCB1, ANKRD11, KCNH5, DEAF1, DOCK4, POU3F3, HOXA1, DOLK, GRIN1, CACNA1G, MEGF11, KCND2, CLIP2, PIK3CA, MED13L, FLNA, EP400, DRD2, MAOA, NTRK3, TLK2, AP1S2, NFIX, NCOR1, ZNF385B, TAF6, DLX6, HECW2, JARID2, PRUNE2, DPYSL2, FRK, SMC1A, ELP2, SYBU, KCNS3, PCDH19, GPC6, POLA2, TRPM3, CACNA1H, PBX1, NTRK2, EXT1, CHD9, ASMT, SBF1, GUCY1A2, KPTN, MSR1, KIF13B, SETDB2, SMG6, PCDH15, YTHDC2, TTN, CHRNA7, OPHN1, LDLR, ACY1, ARX, TMEM39B, PTPN11, KCNA2, PCDH11X, COL28A1, DPYD, LDB1, PTBP2, TBX22, CCT4, DPP6, CGNL1, PRPF39, CADM1, ARF3, TRIM8, AP2S1, ASTN2, LRP1, SETD5, ESRRB, GRID1, NSD2, SRCAP, SRGAP3, TMEM134, PSMD11, USP9X, NLGN2, PPFIA1, DOCK1, PCLO, SYNE1, TM9SF4, CDH9, ERBIN, PTPRT, DYDC1, NCAPH2, ELAVL2, WDR26, CNGB3, P2RX5, AGBL4, ZNF711, DPP10, HNRNPD, MED23, TOP3B, EPHB1, SLC6A4, CTTNBP2, MIB1, TAF1, TRAPPC2L, GRIN2A, GNB1L, MARK1, YWHAG, CNTNAP3, PPP2CA, DGKI, POLR3A, KIF1A, IMMP2L, KDM2B, GIGYF2, ADSS2, CMPK2, CTNNA2, ABCA7, SYT17, FBXO11, PCDHA10, TRIO, HTR3A, CACNB2, PDE3B, ELAVL3, CTNNA3, ECPAS, CCDC88C, KCNC2, ADK, HERC2, DSCAM, EIF4G1, ELP4, CSNK2A1, POLR2A, NRXN2, APBA2, DDHD2, CHD8, DDC, ATRX, MARK2, PTDSS1, HCN1, DNAH10, TM4SF19, TBC1D5, PIK3R2, ASAP2, HTR1B, CIB2, LAMA1, PCDHA6, CD99L2, BST1, CELF2, CD276, MED12L, SHANK3, HNRNPH2, TM4SF20, LNPK, DDX3X, ATP2B2, VPS13B, BRINP3, CARD11, NXF1, ZBTB7A, CCSER1, MTF1, UBE2H, MSRA, TRPC6, ALG6, CACNA1I

Column: pnas.2405981122.sd03.xlsx-SysNDD_genes_E13_Adnp_cKO_DEGs-Gene_stable_ID; pnas.2405981122.sd03.xlsx-SysNDD_genes_E16_Chd4_cKO_DEGs-Gene_stable_ID
Genes (1572): SHH, ATP7A, BLOC1S1, GNAS, ZMIZ1, SZT2, NANS, ALG1, PBX1, HCN1, PIGQ, POLR2A, CUL4B, UBA5, EARS2, CNOT1, ATP6V1A, RNASEH2C, CBL, MGME1, NDUFA1, STRADA, SMARCC2, ZNF711, RTN4IP1, ATP6V0C, KAT6A, TNRC6B, VARS1, HCCS, SOBP, C2orf69, PIGH, AP3B1, TMEM63A, RPS6KA3, MED13, DCHS1, BBS12, HSD17B10, SLC12A6, WARS2, TECPR2, VPS37A, ARL3, MRPS22, IDUA, VPS13D, TUBG1, DMD, ABCC9, B3GALNT2, INPP5E, CLCN2, FUCA1, BRD4, ASXL2, MTFMT, DHX30, TRRAP, NKAP, ENTPD1, NFIB, TMEM63C, GK, SLC1A4, UNC79, TPRKB, CACNA1C, CTBP1, VAMP2, KMT2C, THOC2, TRMT1, GEMIN5, SLC12A5, IFT74, SLF2, NBN, PUS3, SPART, IPO8, MEF2C, ST3GAL3, TCEAL1, DLG4, CELF2, AUTS2, NSD2, GPC3, EMX2, FUT8, NDUFAF5, CHD7, HNRNPUL2, FRMD5, PUF60, TP73, MAP2K2, SLC25A1, DEPDC5, ADNP, NDUFAF8, SOS2, BAP1, RAD21, GMPPB, PEX2, SON, EPRS1, B9D1, FH, PHF6, WDR5, PGAP2, EFL1, WWOX, HACE1, ASH1L, KCNJ6, ANKRD17, WAC, MBOAT7, NRCAM, TUBB3, EIF2B1, CNNM2, KCNA2, RHOBTB2, PIGN, SLC35C1, SDHAF1, SIN3A, PLXNA3, DIAPH1, HERC1, ZSWIM6, PEX6, TELO2, SC5D, TANGO2, TRAF7, CCDC22, GEMIN4, ATP6AP2, NAE1, PIGT, PGM3, CEP63, ATAD3A, TAF13, ARPC4, ACO2, ATP9A, DNMT3A, MAST1, KLHL20, VARS2, AARS1, CEP120, TUBA1A, PRORP, FOXRED1, OGT, ST3GAL5, CRBN, RSPRY1, GUSB, GTF2H5, AMER1, HNRNPR, JAM2, ATN1, SLC12A2, RAB3GAP2, DARS1, DOCK3, TMEM240, CDK10, GABRB3, ACTG1, SLC6A17, PSMD12, USP9X, SIX3, RIC1, RNF13, TMEM107, SUFU, YIF1B, TRMT10A, LMBRD2, SYP, PSMC3, TBCE, CIT, RBBP8, DPH5, SMARCE1, NEUROG1, COQ8A, CYFIP2, VPS53, ZNF407, ZMYND8, EXOSC8, LINGO1, ADAR, OSGEP, PAH, PIGL, STAG2, NSUN2, CA5A, ZBTB11, GLUL, PGK1, TUSC3, PMM2, ZIC1, ZFYVE26, POLR3B, PI4KA, GRIN1, CSDE1, THUMPD1, TRA2B, ADGRG1, PMPCB, LEO1, KIF11, GRM7, TTI1, LARP7, GCDH, TRAK1, AP2M1, ADGRL1, PTRHD1, GALC, KCNQ2, TSEN2, YAP1, WDR26, VAC14, EIF2AK2, AGO2, PIP5K1C, ECHS1, CACNA1A, TRAPPC6B, SCAMP5, PHGDH, DHX37, EXTL3, PMPCA, NDUFAF3, EIF4A2, RFX3, KMT2D, EP300, AP1B1, BBS5, RPH3A, RELN, EHMT1, UBAP2L, PPM1D, EEF1A2, NDUFC2, DCPS, PCDH19, MPDU1, FBXO11, DIP2B, CLPP, ITGAV, UBE2A, IQSEC2, THRA, HEPACAM, CHD2, SLC13A5, SART3, PRICKLE2, FBRSL1, FBXW7, CHD5, MEGF8, DLG3, CDKL5, PEX12, KDM6A, MBD5, SYNJ1, PTCH1, RAB18, NFU1, TMEM231, NF1, FARS2, FOXG1, KIF2A, BCS1L, GTPBP2, UFM1, CCND2, KPNA7, MICU1, PCYT2, MRPS34, DKC1, MAT1A, KCTD7, FTSJ1, KDM6B, PUS1, NAXE, B4GALT1, ARID1B, BCOR, CEP152, KMT2E, SNX14, STIM1, KCNN3, CNOT9, SYN1, NDUFS2, DAGLA, GSX2, PNPLA6, AGAP1, PIK3R1, GNB2, DDOST, GBA2, NDUFV1, DDC, SMOC1, PAX6, NDUFB8, ANKRD11, FRRS1L, CSNK2A1, MYO5A, TAF4, MAB21L2, IGF1R, GLDC, PEPD, DPYD, CAMSAP1, PIGU, KCNA1, CAMK4, LIPT2, OGDH, SCN2A, AFF2, PUS7, FOSL2, AHDC1, CBS, LAS1L, ETHE1, METTL5, SLC5A7, HOXA1, UBR1, ARID2, AFF4, PURA, LAMA1, ACTB, PTCHD1, EIF5A, MICOS13, GNPTAB, OCRL, SRD5A3, NDUFV2, MLC1, BRPF1, ASXL1, CNOT3, CAMTA1, EED, PQBP1, DAG1, FRMD4A, GNB5, MED25, OFD1, SMARCA2, MKKS, MAOA, RAB11A, VPS41, COG8, COPB1, BRWD3, AHCY, IGF1, HNRNPD, SNX27, RIMS2, PCNT, UFSP2, AGTPBP1, TRAIP, POLR1A, SMARCD1, B3GAT3, EZH2, IDS, HNRNPU, NDP, ATIC, STX1A, NDUFB3, POLG, CLDN5, THG1L, NT5C2, TREX1, KPTN, VPS11, CHMP1A, VPS4A, DNAJC12, IL1RAPL1, TRIM32, EML1, AGPAT2, DTYMK, TUBB, HPRT1, RAB23, PDE6D, ALG12, NHLRC2, WDR73, CARS2, CEP83, KCNT2, FGFR1, GTPBP3, RNF113A, FAR1, IARS1, CTNND1, LMBRD1, CACNA1B, KDM5C, DYNC1H1, SPOP, RCBTB1, SUZ12, SLC45A1, EXOSC9, FMN2, SOX2, CCBE1, NAGLU, BBS9, LIAS, KMT5B, SMC3, RNASET2, MMUT, RMND1, ELOVL4, BICRA, PHF5A, CHKA, FLNA, NDUFA11, CDK19, PRPF8, TBCK, SMARCB1, FOXP1, SMARCA4, P4HTM, AGO1, CSPP1, VPS35L, KIAA0753, KCNQ5, GALE, MYRF, MORC2, TBC1D20, CNPY3, WBP4, KMT2B, TCF20, TPK1, CIC, ASL, TBC1D2B, CLTC, HGSNAT, DSCAM, DDX3X, RABGAP1, DHPS, CHD8, MAP3K7, GRIK2, KDM5A, PIDD1, CCDC88A, POMK, DYNC1I2, ADSL, PEX5, RAP1B, KAT8, DDHD2, KLHL7, GABBR2, TNR, MPLKIP, MADD, TRNT1, SYNGAP1, SLC46A1, RAI1, VPS13B, TSEN15, CCDC82, GDF1, ALG13, TEFM, CKAP2L, PUM1, SMG8, MOCS1, PIGW, LAMP2, SFXN4, TCF4, PIGK, ZBTB18, AIMP2, UNC45A, LAMC3, ARMC9, AIMP1, APTX, NTNG2, GLB1, TMEM165, KCNN2, RARS2, OCLN, AHI1, GRIA4, VLDLR, USP7, SLC6A8, TMEM67, CUX2, NSRP1, HTT, KCNJ10, EMG1, TRAPPC12, DNM1L, PARN, ERCC5, POLR1C, SLC38A3, GNS, NTRK2, SOX6, DOHH, NDUFA6, FGD1, FBXL3, VPS16, CACNA1H, MAPK1, EEF1B2, TMX2, PYCR1, BBS2, COX10, PPP2R5D, ZDHHC9, GRIN2D, TBL1XR1, SMG9, ANK3, CAPN10, TUBGCP2, EEF1D, BBS10, TAF8, PYCR2, RAF1, RNF220, SAMHD1, AP4M1, PRMT7, HTRA2, PDHX, EIF2B3, SMPD4, CDK13, SATB2, GSS, DHCR7, GABRA5, CTCF, SPRED2, CCDC32, CACNA1D, MED12L, TRPM3, PPP2CA, ZNF292, GRIN2B, CYP2U1, GABRD, MSMO1, SCO2, NIPBL, SBDS, ARF1, MED17, ARL6, MMADHC, SUOX, TRAPPC4, RAC1, ZBTB20, CRIPT, TLK2, HAX1, SLC9A7, ATP1A3, ELP2, CEP104, RAB27A, MAN2B1, ATP2B1, PEX7, GRM1, ROGDI, KCNC2, SLC9A6, CEP41, SETD5, DNM1, CC2D2A, MEIS2, FKTN, EPG5, TKFC, MYCN, ADARB1, CA2, GNPTG, CRPPA, ACOX1, SLC44A1, SLC33A1, DOCK6, GABRG2, ESCO2, CTNNA2, SLC6A3, BCL11A, KCND2, SLC4A10, PIGP, RNASEH2A, NUBPL, WDFY3, NHS, NOVA2, FIG4, SMS, COL18A1, PCDH12, CEP135, PAX5, MCM6, PRDM13, EIF2AK3, NDUFAF4, ATP5PO, CEP290, KDM4B, DHX9, MTSS2, TARS2, DHCR24, OXR1, BCKDHB, TMEM216, SPRED1, TOP3A, XPA, SCN10A, MED11, OGDHL, WDR37, EXOC7, ALKBH8, EXT2, SHQ1, NDUFAF2, ATP5F1E, AFG2A, MAN2C1, IFIH1, KCNH5, GRIA3, TWNK, LSS, PDE4D, SETBP1, SLC25A42, SLC30A9, STAMBP, NACC1, PIGG, KLHL27, MASP1, TSFM, TRAPPC11, COLEC11, NTRK1, HS2ST1, EXOSC5, GABRB2, ERCC6, UBE3A, DEGS1, ZMYM3, EXOSC3, PCGF2, PEX10, TSPAN7, PPIL1, SGSH, DYM, COL27A1, CSNK1G1, CEP55, PSPH, TRAPPC2L, BCAP31, BRCA1, SCAF4, ARHGAP32, UPF3B, KANSL1, TSC1, COASY, SNAPC4, SLC4A4, MBTPS2, MYT1L, AP1G1, SRP54, MECP2, TIMMDC1, RNF125, ARFGEF2, CACNA1E, COX15, GLI3, LAMB1, UBE3B, SCN1B, AMT, CDH11, GRIA1, POMT2, MDH2, ERF, MAG, AGA, TBX2, GATAD2B, ZIC2, IVD, KCNK4, CDK8, DPM3, HNRNPH1, HRAS, TMEM237, CLCN4, GTF2E2, ARCN1, OTUD6B, YWHAG, STUB1, BRAF, GLI2, BRAT1, MED12, EMC10, CBY1, FAT4, AP3B2, PDZD8, WDR11, ERCC3, BCORL1, LNPK, RSRC1, ZFHX4, SVBP, MAST3, RGS6, SASS6, SCN1A, AMPD2, PPP1R15B, TOE1, SCN8A, WASHC4, NFASC, GDI1, GNPAT, MAF, MED13L, POLRMT, SOX4, FBXW11, KCNT1, COG7, JARID2, COG5, SMARCA5, NDUFA2, HNMT, TDP2, NEXMIF, SLC6A1, MAGEL2, MSTO1, PACS2, NALCN, GLRA2, BCAS3, SHMT2, ACTL6B, PRODH, CENPE, HK1, WNK3, OPHN1, NAGA, TMEM94, PGAP3, EXOSC2, DDX59, MAP1B, UGDH, WNT1, TUBGCP6, MID1, PIGA, STT3A, CNKSR1, CEP19, PNKP, GRIN2A, ERLIN2, FKRP, TAOK1, LMNB1, COL3A1, WDR45B, FRA10AC1, GATA6, ASXL3, DLL1, PLCH1, SDCCAG8, GFAP, CSGALNACT1, PGAP1, PNPO, ABHD5, TOR1A, IQSEC1, SLITRK2, CPLX1, PIGY, LMNB2, ATP6V0A2, TRAPPC9, SPG11, MPDZ, TMTC3, MYH10, BRSK2, BLM, SOS1, ABCA2, CAD, LARGE1, GOT2, CEP85L, SIAH1, LRP2, PHF21A, SOX11, NKX6-2, TCTN2, EMC1, MTR, ARFGEF1, CCDC174, CSNK2B, SOX10, PIBF1, NAA10, TIAM1, CWF19L1, B4GALNT1, GCH1, PTDSS1, NUDT2, GPAA1, SCYL2, EDEM3, BOD1, CHD3, TKT, AP4S1, NLGN3, FIBP, ERI1, LIG4, NEMF, NDUFS1, NAA15, TIMM50, GRID2, EIF2B2, UFC1, SOX5, MED23, PDE2A, BUB1B, ZBTB24, PIK3CA, MAN1B1, ACTL6A, LRPPRC, NRROS, FEM1B, SETD1B, STIL, FRY, HIKESHI, ESAM, FGFR3, ERCC8, TMEM218, FOXP4, GCSH, GLIS3, ARID1A, NDUFS4, GALT, SUCLA2, DNAH14, MVK, STAG1, SNAP29, PIGS, HNRNPK, FASTKD2, GNAI1, ASNS, SLC32A1, ATP2A2, RFT1, CDK6, MCOLN1, PGM2L1, BCKDK, CLPB, SIK1, MYCBP2, FOXP2, ANAPC1, AUH, SLC6A9, UBE4A, FERRY3, DNMT3B, KDM5B, ARL13B, GABRA2, PLAA, NUP214, PACS1, ZNHIT3, VMA22, NRAS, GAMT, LONP1, ALDH3A2, CAMK2B, HERC2, HPD, NECTIN1, BCL11B, FAM50A, BSCL2, ZFHX3, PREPL, DDX23, ATP1A1, FGF13, NSDHL, OTX2, MLYCD, EFTUD2, ZNF148, CLCN6, NONO, SLC25A19, DOCK7, DYRK1A, ACY1, ALG2, ATR, RALGAPA1, TUBGCP4, KIF4A, QRICH1, MCCC2, IRF2BPL, KLHL15, ERCC2, EIF3F, PRKAR1B, PNPT1, KIF14, WDR4, FANCD2, MRAS, POMT1, HECTD4, CA8, FOLR1, VRK1, RFX7, BUD13, TBC1D23, SUPT16H, FBXL4, RAB11B, UGP2, CENPF, SDHA, GPHN, SMC1A, ZMYND11, NEU1, MINPP1, PRRT2, TNPO2, KCNB1, COL4A2, KIDINS220, SLC16A2, ALDH7A1, CAMK2A, EIF2B5, AKT3, NAPB, RARS1, SLC25A22, RLIM, HIVEP2, TOR1AIP1, DDX6, SHANK2, RABL6, CNTNAP2, TACO1, ARX, CDC42, IFT172, ISCA2, SLC18A2, SRSF1, BBS7, H3-3A, KDM2B, RALA, SPTBN1, FGF12, TMEM70, MFF, EBF3, NDE1, HECW2, UBA2, MTOR, PLP1, FDFT1, NR2F2, SPTBN2, SIN3B, ZNF335, TNIK, D2HGDH, KCNH1, NAXD, RRAS2, WASHC5, GRIA2, GPT2, POLA1, IDH2, MOCS2, HSD17B4, AP1S1, CPSF3, NEB, PEX13, CNTNAP1, AP4E1, SGPL1, DPM1, NLRP3, WIPI2, L1CAM, MANBA, ACVR1, SNIP1, BPTF, PLK4, TRIT1, ITSN1, TMEM147, NPRL2, ACAD9, SRRM2, LZTR1, DMXL2, HESX1, CYP26B1, TBC1D24, STXBP1, COG1, AP1S2, YY1, LAGE3, TIMM8A, PTRH2, KRAS, ALG11, DDB1, NDUFS8, SCYL1, XYLT1, CNKSR2, RAB39B, CTU2, ACSF3, HUWE1, PAN2, TH, SEMA6B, MOGS, PIK3R2, ALG6, HDAC8, WDR81, CLCN3, RIT1, GOLGA2, KDM1A, RAC3, FAT1, KATNB1, HPCA, SHOC2, SALL1, NCAPG2, TOGARAM1, TRIO, MAPK8IP3, EZH1, PAFAH1B1, GABRA1, LHX2, ERCC1, SLC35A2, TAF1, POU4F1, AP4B1, ZBTB7A, AK1, TBR1, ZNF462, RNASEH2B, RBPJ, TAF2, GMPPA, MMAA, KMT2A, SLC35A3, NR2F1, RNPC3, PPP1R12A, TSC2, INPP5K, GAN, ASPA, AGMO, PLPBP, SERAC1, CDK5RAP2, COL4A1, DIS3L2, ZEB2, TRAPPC10, INPP4A, GALNT2, AIFM1, PPP1CB, CSF1R, SETD2, CRLS1, SHANK3, ABCD1, ATP6V1B2, DEAF1, SPECC1L, AGPS, C12orf57, POMGNT1, CTNNB1, ALDH5A1, LAMA2, PCDHGC4, POLR3A, DCAF17, COG6, SPR, BCKDHA, ELAC2, CWC27, ZMYM2, DONSON, TPI1, NARS1, ZC4H2, STRA6, CDK9, CHAMP1, MACF1, PDHA1, RNH1, LINS1, TAF6, IMPA1, OTUD5, HNRNPH2, PEX26, ARG1, ARF3, RTTN, ITPA, TCF12, PLCB1, ALG9, SPTAN1, B3GLCT, POU3F2, FMR1, TP53RK, KIF5C, B4GALT7, DCX, IKBKG, TET3, CREBBP, TMEM106B, MCM3AP, TSPOAP1, UNC80, COQ2, BOLA3, TBCD, PAK3, CCDC47, WASF1, DHFR, ROBO1, B3GALT6, SRCAP, SKI, PC, ABHD16A, HEATR3, NEURL4, TFE3, MRE11, COLGALT1, MGAT2, WDR45, MFSD2A, WDR62, GFM1, EEF2, SLC25A12, MSL3, CACNA2D2, NGLY1, SEPSECS, CAPRIN1, SNAP25, CACNA1I, NDUFS7, DMPK, ACADS, NRXN1, NEDD4L, PIGB, MCPH1, TCF7L2, INTS1, TUBB2A, GAD1, MESD, CHD4, ODC1, QARS1, CPLANE1, CPAP, SOX3, FBXO28, PRR12, DENND5A, PTPN11, DLAT, POU3F3, APC2, GDF11, AFG2B, ADAM22, RTEL1, MAPKAPK5, EIF2B4, IMPDH2, COQ4, COPB2, PET100, PAK1, CACNA2D1, POR, PRKACB, SLC25A15, FITM2, KAT6B, TGIF1, CDC42BPB, RAP1GDS1, PCLO, SLC35B2, CYP27A1, ADK, LETM1, TSEN54, PTPN23, PEX11B, HID1, NARS2, RPGRIP1L, CHD1, SPEN, TANC2, LYRM7, FAM149B1, GNB1, ANKS1B, ASPM, CCDC88C, FILIP1, NUP188, SLC17A5, DPYSL5, NDUFAF6, TAT, KIAA0586, CTDP1, ATP8A2, DLD, KCNK9, ADAT3, WLS, NR4A2, PHF8, NDST1, CTR9, METTL23, PPP1R21, NAA20, SDHD, KCNC1, PLA2G6, DPF2, BRF1, SMPD1, TPP2, RAB3GAP1, L2HGDH, KARS1, ORC1, PLXNA1, SATB1, SYT1, CASK, THOC6, CDON, TAB2, KIF7, PHIP, TUBB4A, ADD3, RUSC2, IRX5, UQCC2, JAM3, FCSK, NDUFS3, CHKB, PPP2R1A, ITCH, DHDDS, GJC2, NSD1, SLC2A1, SPTBN4, GATM, USP27X, SCAPER, HDAC4, ANK2, DPP6, MTRR, PIGO, AMFR, PIGV, NECAP1, NUP107, RBM10, UBR7, RNFT2, SMAD4, TECR, NEUROD2, KCNMA1, TTI2, RBL2, NBEA, LARS2, PARS2, LZTFL1, FGFR2, PRUNE1, MN1, SLC39A8, INTS11, FZR1, ALDH18A1, MAP2K1, TMCO1, BBS4, TRIM8, NFIA, ANO10, ABCD4, SYNCRIP, GFM2, CACNA1G, RORA, PROSER1, DPH1, PISD, UBTF, KIF1A, SIL1, TASP1, STX1B, TM4SF20, SDHB, PITRM1, CEP57, GPC4, MTO1, TUBB2B, PPFIBP1, SCN3A, BBS1, CLDN11, SURF1, TTC8, MAP4K4, ATRX, HCFC1, RRM2B, YARS1, PIGC, CLP1, FRMPD4, CUX1, TTC5, MPC1, ZNF142, TRIP12, MMACHC, TMEM63B, CC2D1A, TRMT5, ARHGEF9, HIBCH, XRCC4, EBP, MAB21L1, POGZ, NCKAP1, PRDM15, ATP1A2, SLC1A2, TMEM222, LTBP1, CDH2, NCOR1, NFIX, HPDL, ZC3H14, CPE, ARV1, PPFIA3, CYB5R3, MED27, CAPN15, RERE, CRADD, PLEKHG2, ZNF526, ATG7, SNRPB, DARS2, ITPR1, PEX1, CARS1, DBT, KDM3B, PPP3CA, KCNJ11, KAT5, ALG3
